Source: Rummagene, which extracts columns of genes from supplementary tables. Genes are given as human symbols even where the study used another organism, and not in the table's order.

Genes (216): F2, ERBB2, PRKCA, LDLR, PPARD, RAF1, RUNX2, SOAT1, SELE, HIF1A, IL6, EGFR, HSPB1, PRKCB, ESR2, CDKN1A, MTTP, CHEK1, CHRM3, CDK4, VCAM1, HMOX1, RELA, ADIPOQ, F3, DPP4, XDH, OLR1, GSTM1, GJA1, CCNA2, HSD3B2, RB1, CCNB1, GABRA2, SOD1, BACE1, DIO1, MAPK1, CHRM5, SLC6A3, IGFBP3, ATP5F1B, IRF1, KCNMA1, SLC6A2, NCOA1, HSF1, MT-ND6, CYP3A4, HSP90AA1, CXCL11, ADRA1D, GSK3B, ABCG2, CES1, ADRA1A, SLPI, DUOX2, CHRNA7, PPARG, E2F2, MMP9, NR1I3, CYP1B1, PARP1, HAS2, INSR, F10, FOSL2, IL2, ESR1, BCL2L1, TP53, BCL2, MPO, IL4, PKIA, MYC, PLAU, PLAT, CA2, HERC5, ELK1, ICAM1, CHRM4, KDR, PGR, SLC2A4, PXDN, ADRB2, OPRM1, CXCL8, BAD, PTPN1, THBD, COL3A1, DRD1, IL1A, CCND1, CHRM1, MAPK10, UGT1A1, HTR3A, SIRT1, MGAM, IFNG, GRIA2, CHRM2, STAT3, BIRC5, CD40LG, AKT1, IL10, MMP2, MAOB, CRP, AR, TOP1, F7, SERPINE1, HSPA5, ACHE, NOS3, FASN, ABAT, CASP8, HSD3B1, AKR1C3, MMP1, ADRA1B, GABRA1, SOAT2, AKR1B1, PON1, NCOA2, ABCC1, PTGER3, CYP1A1, PTEN, SCN5A, CALM1, PCOLCE, ERBB3, SPP1, SREBF1, NFKBIA, MMP3, SLC6A4, NPEPPS, MAPK3, CYP19A1, HK2, CASP9, ACP3, TNF, ACACA, JUN, PPP3CA, GSTM2, AHR, PSMD3, PLB1, CLDN4, RASA1, PRSS1, KCNH2, NCF1, TOP2A, LTA4H, CHUK, NR3C2, CASP3, CXCL10, PYGM, PDE3A, GSR, STAT1, MAPK14, OPRD1, CDK2, CAV1, PTGS1, RXRA, CDKN2A, PIK3CG, NFE2L2, NQO1, CTSD, PRKACA, RASSF1, AKR1C1, CHEK2, AHSA1, PIM1, APOB, DCAF5, MAPK8, HTR2A, RUNX1T1, HMGCR, BAX, ALOX5, ADRB1, CXCL2, ODC1, FOS, PTGS2, EIF6, E2F1, NR1I2, IGF2, IL1B, TGFB1, GOT1, IKBKB
Column: 210_2024_3353_MOESM2_ESM.xlsx-Gancao-NOS2

Genes (194): TGFB1, SPP1, HMOX1, HSPB1, CHEK1, PDE3A, CYP1A1, ABCG2, HSP90AA1, PTPN1, IL1A, IRF1, GRIA2, PKIA, NOS3, ODC1, CCND1, PSMD3, MYC, PRKCB, MAPK1, PTEN, DRD1, NCF1, CDKN1A, GABRA3, RELA, NFE2L2, TOP1, PGR, ESR2, GABRA5, CXCL11, ADRA2C, PARP1, AKT1, OLR1, XDH, DIO1, HSPA5, SLC6A4, TOP2A, KCNH2, IL6, GABRA1, PTGS2, COL3A1, CHRM1, GSK3B, HSF1, DPP4, E2F2, ADRA1A, HK2, IFNG, CYP3A4, DUOX2, PRKACA, CHEK2, IL10, CHRM2, AKR1C3, IGFBP3, BAX, ICAM1, OPRD1, NQO1, MAPK8, FOS, NR1I2, RAF1, F10, LYZ, CXCL2, SLPI, F2, RUNX2, SERPINE1, JUN, GABRA2, ACP3, ACACA, MMP3, CAV1, CDKN2A, STAT1, ADRA1B, NR1I3, RB1, IL2, IGF2, ERBB2, RUNX1T1, SLC6A2, VCAM1, NFKBIA, GSTM1, AKR1B1, EIF6, RASSF1, RASA1, ADRA1D, AHSA1, F3, SLC6A3, OPRM1, NPEPPS, CYP1B1, MAPK14, PCOLCE, KDR, PTGER3, CHUK, CASP9, TP53, CHRM3, F7, PIM1, CLDN4, CHRM5, CTSD, SCN5A, ALOX5, NCOA1, AHR, DCAF5, HSD3B2, BCL2, CASP8, CD40LG, ERBB3, MAOB, PLAT, KCNMA1, PYGM, THBD, ESR1, COG5, MT-ND6, HSD3B1, PXDN, BCL2L1, MMP9, ADRB1, ELK1, CCNA2, CHRNA7, GABRA6, EGFR, INSR, SOD1, MPO, ADRB2, HTR3A, AR, CXCL10, MMP2, PTGS1, HTR2A, ACHE, CRP, NCOA2, PIK3CG, SELE, IL1B, GJA1, HIF1A, SLC2A4, PPARG, CXCL8, IKBKB, ATP5F1B, TNF, PRKCA, IL4, PPARD, PON1, CCNB1, CASP3, PLAU, RXRA, MMP1, MGAM, E2F1, PPP3CA, CHRM4, CDK2, GSTM2, CALM1, PRSS1, SIRT1, BIRC5, HAS2, HERC5
Column: 210_2024_3353_MOESM2_ESM.xlsx-Huangqi-NOS2

Genes (1197): CX3CL1, POSTN, TLR5, LOC124904930, NIPSNAP3B, TIMD4, CGN, EPO, CREG1, PHF1, FLNC, CSDC2, LORICRIN, HLA-DQA1, VAV3, TGFBR3, CLIC4, SCGB3A2, DYNLL1, CLEC4F, GJA10, CEP19, CCDC39, NR4A2, POTEF, IL36G, KCNE4, DPM1, PYGB, FCGR1A, NTRK1, MAPK1, AICDA, CXCR1, PRXL2B, PON1, DMXL1, RING1, SIK3, HLA-A, TNFRSF4, PRKCA, ST8SIA2, RCOR1, CD207, ANKRD46, SEC14L2, SENP5, HLA-B, UCN, PTPRK, ACADS, CTLA4, FOXO1, EBI3, ACTB, DNAAF1, KLB, LY6G5B, CDSN, LMBRD2, SMTNL2, LBR, SH2B3, INPP5D, EPX, PEDS1, SLC18A3, CROCC, LOC124900165, IL10, PHLDB1, DCTN4, CEBPA, IL33R, CACFD1, TLR3, ZNF507, LALBA, TGFB1, GSTP1, EMSY, SAPCD1, NEU1, CCR8, AQP2, IL15, TRPV1, SELENON, SELP, CPSF4, NOTCH4, CHGA, ZPR1, IL2RA, FOXP3, ITGB2, MYC, FOXR1, ALG2, CCL11, CD200R1, IL10RA, TGM3, POU2AF1, KIF3A, NT5E, ATXN2, GIMAP7, FCER1G, FAM76B, MANBA, ZNF652, IL17D, CD19, TNS1, VAX2, PIK3AP1, TSPO, DDAH2, IL21R, HLA-DRB5, ADAM12, PFKFB3, AGXT, HMOX1, GARIN4, PLCG2, CRH, SIGLEC8, ZNF687, TACR2, ANAPC1, DLC1, CXCR3, TNFSF4, TESPA1, SPP1, CTBS, LPP, AKAP11, GSTT2B, SLAMF1, ENTPD1, RBKS, ALOX15, NFIA, ACTR1A, ICOSLG, ITPKA, MIF, ADAD1, SETDB1, RETREG1, MMP9, IDO1, SYNGAP1, HMGB1, PPP1CB, MICA, SEMA3A, RANBP6, RAB5B, TDRKH, HAVCR1, NRROS, FN1, CCDC91, MSX1, CALCRL, SERPINE1, PHB1, IL15RA, DOCK11, SOAT1, GLB1, SLC68A1, AHR, RSPH4A, ECM1, IFNL2, TTC12, IFNB1, ALB, TLR2, H1-6, ZNF512, STX18, PXYLP1, CCR5, CIMIP4, ZNF774, SELE, PGM3, BLTP1, ATN1, RELCH, NME8, GRP, TMPPE, KLF11, NTRK2, PPT2, SVIP, CCL5, DECR1, RORC, NFKBIL1, BCL2, SLC35D1, DEFB4B, BPIFA1, SYK, RFX5, NELFE, IFNG, TPO, FLG2, KCNG1, HSPE1-MOB4, ATP5MG, BDKRB2, MOB4, SMAD4, SOCS4, HLA-DPB1, SMARCE1, CEACAM6, STX1A, LTA4H, RARA, GHITM, TRAF6, CLEC16A, NEGR1, DEFB103B, ATF3, TLR4, THEM5, RBM45, CLDN7, SOX11, ZNF322, STAT3, NXF1, HSPA4, CCL27, ALDH2, VIPR1, PRR5L, AHI1, HLA-DRB4, SETD4, SCAMP2, CASC3, SPINK5, DDX39B, IL17F, ICAM2, SOCS1, ANKHD1, PPP2R1B, FBXO22, PRKCD, COX5A, DNAH9, CYP3A4, SERPINA1, AAGAB, RXRB, AOC1, ANKHD1-EIF4EBP3, H2BC5, TLR1, HRH2, NCF4, AGPAT1, SPATA45, CCR4, RERE, MDN1, AMY1B, IQCH, MSH5, GAS2L2, TYRP1, DNMT1, RGS1, TAP1, HS3ST3B1, LAYN, ADD2, USO1, CXCL5, IFT46, LRRIQ3, FKBPL, CELF2, NOTCH2, ZBTB10, ORMDL3, TMEM232, GSDMA, CXCL8, CHI3L1, GIMAP1, IL2, PROK2, TMEM108, DMBT1, ASIC3, PTGER4, IL12RB2, WIPF2, DPY19L3, FTH1, CD3D, LOC124901069, UCKL1, ADM, DRC2, C4A, IRF4, VPS52, VIP, TRPM8, IL4, CCL20, RMP64, ANKH, IFNL1, PIK3CA, MICB, PLAU, NOX1, RBX1, IL18RAP, VIM, TH, PAK2, B4GALT3, STAT6, IL13RA1, TAPBP, D2HGDH, CAT, PHF11, IL5, SULT1A2, BTN3A2, SIM2, PRDM1, TMPO, FAM177A1, GFRA3, ABCB9, CHRDL2, ZNF704, KLF5, CD1C, DHRS7, SLC22A5, TNFRSF8, APOA4, GSTK1, ACACA, PITPNM2, DUOX1, IL6R, SLC9B1, EGFL8, EGFR, SLC26A9, ADIPOR2, MUCL1, UGT8, AGT, FAS, SIT1, SFTPA2, GCLC, NPY, PLA2G7, CCNO, ALOX5, IKZF3, HYDIN, RTF1, OTULIN, NANP, ABCF1, ICAM3, CYSLTR1, GSTT1, TCHH, VASH2, CCL8, DDX6, MRPL4, LSM2, RTEL1, CLC, MUC22, HLA-DMA, DRC1, DNAH1, GAN, IL33, IL31, ACE2, RPS26, KRT222, TSLP, AKR1E2, ITGAL, CCL24, CDC42, TAP2, PTGER2, PRM3, CARD11, SKI, HLA-DPA1, ZNF217, IL23A, PIK3CG, ASXL2, SOCS6, PPCDC, CD247, DLG1, RBFOX1, PSEN2, RAG2, TAFA2, TATDN3, RNASE7, JAZF1, AP5B1, CD14, VPS11, RCSD1, ZNF365, DLEC1, PCDHB7, CYBB, GPR183, TIMP1, IL18, NEK10, FCER1A, RMI2, CCL7, CXCR5, TREH, BAK1, CD5, TNFSF18, WNT5A, NFKB1, KCNK2, CD274, PHETA1, IL13RA2, LTF, NRM, BRD2, LTA, NPSR1, DEFA1, IFNA13, PTGDR2, CSF2, CAPSL, DEFB4A, TNFRSF6B, HLA-DMB, ASCL2, RNASE3, OSM, RNF39, BACH2, CEACAM3, F10, LOX, FGL2, PCYT1A, TNFRSF1B, ICAM1, BDNF, ZBTB38, IKZF4, HFE, PSMA6, RSPH3, KCNJ11, RAD50, TRAF3, MBL2, CCDC40, HARS1, FGF20, REL, MYDGF, IL6, TNFRSF11A, SMAD3, ABCB5, HLA-DOB, SRSF5, SFTPA1, DAXX, CDC23, TOB2, PRM2, HAVCR2, ENTPD6, VTI1B, SLC27A4, SERPINF1, GPSM3, P2RX4, LGALS3, CRP, MPO, SKOR1, RMDN3, DEFB103A, OFD1, GLI3, CARD6, TIPIN, KRT74, SUOX, LRRC32, IL1R1, IVL, TNFAIP3, EPS15, NLRP3, CST1, SOSTDC1, PRG2, ID2, PBX2, TACR1, GPA33, PLB1, SFTA2, CD200R1L, PTGS2, ARCN1, TLR8, COL2A1, ZWILCH, CLCN3, DUSP12, TLR7, RSPH9, CD83, CAMP, PTGDS, SPSB1, NDUFS2, IL23R, PCYT1B, VEGFA, OCLN, CDH1, IFT172, CCR3, SCG2, IL1RAPL2, NOS2, VDR, USF2, TIMELESS, ELANE, IQGAP1, KLF12, DNAAF3, DEFB1, SPAG1, KLF6, CLDN14, FTO, GIMAP6, CFAP126, CFAP300, SUPT7L, CASP1, BSND, ADAM8, RGL2, SEMA6A, RPS6KC1, CD244, ARHGAP27, CFTR, CXCR4, PPM1A, IGK, ZFP36L1, LOC124902436, RNF144A, FCRL3, SLC25A33, THEM4, JAK2, FNIP1, STK11, KIFC1, HGS, TRPA1, CSNK2B, NOX4, PLCL1, SIGLEC7, LCN1, STAT5B, CSN3, GJB6, MYB, LOC124903828, XKR6, IL21, LINGO4, CEP57, THEMIS, CLK3, WDR46, CSN1S1, LAMA3, ADAM17, STARD6, CD40LG, SDK1, MME, SERPINB2, FOXJ1, PPP1R10, SURF6, CHIT1, GLCCI1, SLC52A1, HP, FERD3L, EGR1, F2RL1, MIER1, ARHGEF16, ENPP3, PSMB9, FASLG, MTNR1A, PRDM10, PSORS1C1, NEU2, NR3C1, MAPK14, RAPGEFL1, PRDM16, KCNN4, SIRT1, PHF19, CCL26, ADRB2, CDK2AP1, STUM, AMY1A, IL37, IRAK4, DRC4, OVOL1, GSAP, TCF19, IL22, H2AX, RBM17, ATP10B, FCGR2A, RPS25, HDAC11, ABCB6, ABHD12, IL7R, ADIPOR1, RPGR, MEGF11, IL18R1, SLC9A3, GPANK1, C5AR1, PMP22, ATF6, NOS1, BATF3, PF4, CCL2, IL32, HDC, H4C3, GSDMB, C6orf47, JAG1, KLK7, DNAAF11, STAT1, IFNLR1, GPN1, MLN, NUB1, SPRY4, PCSK7, HLA-DQB2, TAC1, TRPC1, COX4I2, CUX1, BTN2A2, MUC5AC, RNASE2, HLA-DOA, LOC124902713, LOC124907867, TUSC1, CARMIL2, ALG9, TWIST1, CST3, BTN3A3, CFAP221, HMGN4, HLA-G, DHX40, SKIC2, CCR2, SERPINB1, BCL6, NAB2, DNAAF2, DEDD, DNAH11, HRNR, TAX1BP1, PRMT2IP, ICOS, MRPL9, CD80, SLC7A10, OGFOD2, GATA3, CFD, SMAD2, NTF3, ITGAM, FEV, ZNF671, SLC25A46, FOSL2, SFRP5, CCL22, FAM167A, B3GALT4, HRH1, IL12A, DYRK4, TUFT1, ETS1, NKAIN3, SIN3A, EAF2, DOP1A, CMA1, DUOX2, ABT1, TLR6, GJB2, PLAT, ZFYVE26, NOD2, MS4A2, EDNRA, TBX21, RPP25, SLC6A14, GPATCH1, RNF168, HCLS1, PTHLH, PTGDR, PSORS1C2, THAP4, ARHGEF5, H1-3, OMP, EYA2, DNAJB13, MUC4, IL1RN, WNT2B, IRF1, CBLN1, CLCA4, HRH4, C3AR1, CD6, MPST, MC1R, ODAD3, TRMT10C, SDHC, IL5RA, ADIPOQ, IL25, CLEC4D, SLC11A1, SCGB2A1, VDAC1, LTC4S, SLC22A4, MAP3K11, TTC6, SIGIRR, ZFP64, ECSCR, BDH2, PSMB8, CLCA1, TBXT, ERBB3, ACE, A2M, KCNE3, POU5F1, CD69, SELL, CAMK4, NR1I2, HSPA8, PADI4, RGS19, EDN1, KMT2A, CEP89, CDC42EP5, ALK, RUNX3, MDC1, UNC119, MPZ, EPHB2, RORA, BDH1, P2RY12, CCL17, LCK, PIP, TNFAIP8, CD86, CSK, TPMT, GAL3ST2, NINL, MMP12, TET1, IL12RB1, CCL4, SLC45A1, TEF, DDX31, PSIP1, MAN2C1, LRP1, SOD1, DNAI2, C12orf43, NOS3, TNC, IFNA1, IL2RB, MMEL1, KRTAP3-2, GIMAP4, TYRO3, DNAAF19, RALGAPA1, MMP7, JAK1, IL12B, IPO8, HDAC1, DNAI1, ZDHHC12, SUFU, CCL14, BMS1, HIF1A, UPK2, MATN2, SLC2A4RG, IL17RB, BCL9L, PIK3CD, ADAM10, BGLAP, SPHKAP, EZH2, NOTCH1, AFF4, IL1B, VCAM1, HLA-DQA2, TNFRSF18, IL36R, NRIP1, ODAD2, NFATC2, LRRC43, TGFBR2, CFAP298, DNAH5, SOCS3, CX3CR1, ADO, PPARG, CCL13, HMOX2, NCSTN, PRMT1, RUNX1, BTN2A1, APOA1, TF, LITAF, PIGX, CALCA, DNAL1, PMEL, ZMYND8, NRBP1, SPPL3, ZPBP2, DHX16, LRRC56, PPP2R3C, OBP2B, AKT1, NOD1, FAM20C, ITK, RYBP, IL27, KNG1, TNF, TIRAP, RASA2, APOA2, RSPH1, CCR7, LOC124903162, IL1A, AKR1B1, AQP5, UBXN7, CCR6, IL16, EDIL3, DAW1, TOMM40L, TET2, TPD52, ODF2L, CXCR2, ABO, CTSE, RELA, MTHFR, TLR10, MYOM2, IL19, ZMYND10, ALOX5AP, TSHZ2, ABL2, TNFSF8, DNAAF6, KHSRP, ZNF776, SYCP2L, CSTA, AKR1C2, BUD13, HLA-DRA, UBE2Q1, LIME1, KITLG, ATF6B, FBXO45, BNC2, OAZ3, CLDN4, FOXO3, PTTG1, MERTK, FCGR2B, SLC15A2, ODAD1, HLA-DQB3, CDKN2A, KLK5, PTGS1, POU2F1, FLG, ITPKB, NGFR, TTC33, HNMT, VIPR2, NGF, GNPDA1, ZAP70, MT-CO2, TXK, IL31RA, FCGR3A, FLI1, GPR18, COL15A1, DNAAF4, PRKCQ, MCIDAS, CXCL9, HSD17B4, ADAMTS4, FCRL5, BOC, BCL2L1, MRGPRX2, PTPN12, CHIA, ADNP, MEIKIN, NRG1, AGER, TPRG1, TBPL1, TPT1, ODAD4, POMC, PTPN22, PPARA, MUC1, OSGEP, ITGAX, AMY1C, TGFB2, ITGB8, CD4, GVQW3, CYP2R1, TGFBR1, CXCL10, HLA-DRB1, CCHCR1, TRPV4, EGR2, ANO1, PDE4A, STK36, TGFB3, TLR9, SERPINA3, CD8A, GIMAP5, WDR36, SPEF2, LEP, IGF1R, PAPPA, PPBP, KCNH2, CHRM3, HOATZ, KLRC1, JUN, NDFIP1, MSI1, IL3, DCAF5, TM9SF2, PSMB7, APOA5, TNFSF11, POLR1C, MTRFR, BTG4, PRPF6, UBAC2, SCGB1A1, ALG6, IL4R, CELF3, TNFRSF14, S100A7, PIK3CB, ZCCHC2, TJP1, SULT1A1, CSF2RB, IL17A, TBXA2R, POLD3, FCER2, CTRL, ADAM33, NEK6, EP300, SDAD1, RGS14, TCF3, TMEM79, TNP2, MAP2K5, BLK, CALCR, XK, RAD51B, TCHHL1, PIP5K1A, SFTPD, SLCO6A1, DIDO1, CSF3, MUC2, RETN, CD40, BCL2L12, GIMAP2, SIK2, XPNPEP3, FBH1, SCGB2A2, CP, SST, CCL18, SNX27, NDUFAF1, NGRN, PARP1, SCAMP5, CRLF2, EDA, ABCA1, IL9, GSTM3, CD28, ATG9B, CDX1, BTN3A1, LOC124903827, NFKBIA, CENATAC, FLNB, USP25, KDR, CBLIF, ICE2, SESN3, OSTF1, LMAN2, HLA-C, MFAP2, CCN2, IL1RAPL1, WDR43, CCL1, TCF7, ISG20, CIC, SLC5A8, SLC25A36, SLC26A4, CRTC3, DNMT3A, DPP4, ARHGAP15, ORAI1, STK26, ATG4B, HLA-DQB1, CD79A, PDCD1, DNAAF5, DCAF1, OLIG3, ZCCHC10
Column: 210_2024_3353_MOESM2_ESM.xlsx-AR-IL13

Genes (1351): WDR43, VPS52, TLR5, GPSM3, CELF3, RSPH9, CCL7, PCDHB7, TP53, DNAH5, NRG1, MAPK8, ALOX5, CCL5, DEFB103B, PPCDC, MT-ND6, ZFYVE26, IL5, H2BC5, H2AX, HLA-DPB1, SUPT7L, TGFBR3, CTRL, IL15, TLR10, MBL2, IL18, TLR1, HP, FCRL5, SIGLEC8, NR1I3, ALOX5AP, EBI3, ETS1, MUC1, SLC27A4, TCHHL1, ATP5F1B, CAT, PTPN12, GJA10, VEGFA, GJA1, RNF39, AQP5, NFATC2, LOX, GNPDA1, ABCB6, PIK3CG, CXCL10, WNT2B, RPS6KC1, TOP2A, VDAC1, TIPIN, CENATAC, MIF, NCOA1, CREG1, LTA4H, HRH1, CARMIL2, CXCL11, SFTPD, GABRA5, HTR3A, OAZ3, SERPINB2, BTG4, IFNL1, CCL24, CYP19A1, KNG1, PPARD, IL13, STK36, BGLAP, PTTG1, SPINK5, P2RY12, ISG20, PHETA1, CLCN3, PMP22, NINL, IL27, DNAAF19, DNAI1, ALK, NOS3, DNMT3A, AGT, NOD2, MAN2C1, CD207, STK26, HLA-DQA1, RUNX2, GSR, RBFOX1, ACHE, GIMAP4, EMSY, RAD50, SLC9A3, GPR183, KCNH2, GABRA3, RGS19, GABRA2, DNAH1, ADRA2C, H1-6, FTH1, ATN1, VAV3, IRAK4, TPT1, PLCL1, CARD6, TBX21, CTSD, NANP, CYSLTR1, HMOX2, ANKHD1, SETD4, THAP4, CX3CL1, NPSR1, HSPA5, TATDN3, PRM3, TNS1, PHB1, GIMAP2, CEBPA, DCAF5, EPS15, CAMK4, TMEM232, PLAT, LTA, HMGB1, STAT3, IKBKB, HS3ST3B1, FAM167A, F10, MLN, MAPK1, SETDB1, DOCK11, MS4A2, BDH2, TPO, DHX16, FGF20, MOB4, TAC1, ESR2, HDC, CHEK1, DLG1, DIO1, NOS2, CEACAM6, SLC22A5, ADD2, FAS, CXCR5, GSDMB, THBD, DNAL1, PTPN22, SPAG1, PRKACA, PSORS1C1, IL2RA, IL21R, LTC4S, HIF1A, NEK10, SIM2, HLA-DPA1, MYC, CFAP221, CDC23, WNT5A, ZNF671, DEFB1, ZPR1, RELA, MMP9, CD14, SH2B3, SELL, INPP5D, CLDN4, CAPSL, ITGAM, CRLF2, HAVCR1, CD40, HSD3B1, CRTC3, TRAF3, CHRM5, JAG1, SOCS6, ALG2, CPSF4, CXCL8, SLC9B1, MSX1, EDA, NFKBIL1, PKIA, PPM1A, EDN1, ZNF365, TLR2, CFAP300, RETREG1, SLC6A14, ZNF512, ADIPOQ, GOT1, HARS1, PLAU, SCGB3A2, KCNN4, ENTPD6, IRF4, SFTPA1, ECSCR, SLC7A10, HAS2, TNFSF18, GATA3, CCNB1, ASXL2, MPST, PSMB7, CCL22, CIMIP4, SDK1, HLA-DOB, AHR, A2M, AKR1B1, LOC124907867, SIT1, RANBP6, RSPH3, SMARCE1, SLC15A2, POLR1C, PADI4, TPRG1, CCND1, F3, AOC1, ADAM17, VCAM1, OFD1, ACE, PSMA6, GAL3ST2, OCLN, DRC1, CYP3A4, CEP89, BSND, CCL20, SST, ABCB5, REL, UCKL1, SCGB2A2, CASP1, PTPN1, TMEM79, NGF, CUX1, E2F2, TGFB3, DNAAF1, RPP25, CHRM2, RASA1, GSK3B, LRRIQ3, TNFAIP8, AKT1, CBLIF, AFF4, PF4, AKR1C2, TCF3, PPP2R3C, POU2F1, SRSF5, CDK2AP1, SLC6A3, LOC124902713, PPP2R1B, KLF5, CDKN1A, OLIG3, EPHB2, LIME1, SCAMP2, NDUFAF1, HSPA4, RBKS, AKR1E2, IGF1R, AKR1C3, SUFU, SOAT2, POTEF, PPBP, POU2AF1, IFT46, ICOS, HLA-DQB3, ST8SIA2, IL10, KLK7, LOC124904930, ADAM12, VIM, NME8, LDLR, IPO8, POMC, ODF2L, ENPP3, SLC26A9, IL2, DEFB4B, CLDN14, NT5E, CDC42, HLA-A, RALGAPA1, IL13RA2, APOA5, RCOR1, NDFIP1, GSTT2B, MYB, ZBTB38, NRM, DPP4, USF2, CCL11, SKIC2, GIMAP5, MICA, TNFSF11, SIGLEC7, IGF2, GPR18, FOS, ICAM3, GAS2L2, MGAM, LRRC43, BCL2L1, DUOX2, NOD1, LMBRD2, IL12A, GJB2, ZWILCH, TAFA2, DRD1, RTF1, LRRC32, CHUK, RAB5B, PTGER2, CDH1, AMY1B, CALCA, RXRB, CLEC16A, SEC14L2, SOSTDC1, CTSE, DDX31, SENP5, TSLP, SLC45A1, MTRFR, IL17D, PSMB8, TACR1, ARHGAP27, IL5RA, BTN2A2, TNFAIP3, FEV, MMP3, MPO, IL16, ZCCHC10, GPATCH1, MTHFR, UCN, RCSD1, IL1A, NOTCH1, TESPA1, PRDM1, ORMDL3, DNAAF2, PSORS1C2, NGRN, HSPA8, ODAD2, IL12RB2, FOSL2, SLC5A8, CALCRL, RNASE2, COX4I2, TLR7, RETN, DUSP12, RMI2, DEFB4A, TRPC1, AMY1A, KLB, BAK1, ITGAX, TAP2, HAVCR2, MRPL4, MATN2, RYBP, FTO, FCER1G, ADAMTS4, RERE, KRTAP3-2, GLI3, CCL27, GLCCI1, SFTA2, PHF1, CHRM1, APOB, STX1A, SLC26A4, MRPL9, ARHGEF16, TNFRSF6B, HLA-DMB, IL13RA1, FCRL3, FOXJ1, OMP, HLA-DRB5, ABCF1, CCL13, LAMA3, DEFB103A, PCSK7, TM9SF2, TET2, AP5B1, VASH2, NOTCH4, SDAD1, LPP, NLRP3, APOA4, CCL26, FNIP1, FCER1A, RUNX1T1, IL22, PSMB9, ARCN1, NPEPPS, MAP3K11, CHIT1, SLCO6A1, ZNF687, KCNE4, EP300, STX18, IL32, TNC, DUOX1, ADO, E2F1, CDK2, NEGR1, BDH1, RARA, VTI1B, SPATA45, TWIST1, PCOLCE, PRKCQ, AGPAT1, PRDM10, SLPI, RSPH1, OGFOD2, IL7R, IQGAP1, F7, F2RL1, EGFR, ADAM33, CROCC, ELANE, NAB2, RSPH4A, MUCL1, GPN1, PTGDR, SREBF1, UBAC2, ENTPD1, DOP1A, HLA-C, NQO1, DDX39B, KLF6, NR4A2, SCGB1A1, PXDN, DAXX, PBX2, CX3CR1, FCGR3A, NEU2, CHGA, VIP, PIK3CA, KCNG1, RUNX3, PTGDR2, UGT1A1, BIRC5, NTRK1, ADNP, CLEC4F, NKAIN3, SFTPA2, TSPO, IL25, THEMIS, CXCR1, EPX, DHX40, AMY1C, ATF6B, CSN3, KLK5, CES1, DAW1, FOXO1, IL17RB, TMEM108, SOCS1, NOX4, ODC1, RELCH, HERC5, GSTK1, CMA1, ABCB9, C12orf43, KITLG, NUB1, PIGX, CYP1B1, ATG9B, PPT2, CYP1A1, PIK3AP1, TNFRSF14, SLC18A3, C5AR1, VAX2, C6orf47, IL31RA, MUC2, RB1, ERBB2, CAV1, ABCC1, ZFP36L1, PHF11, GARIN4, GSTP1, ADAD1, ACADS, TAPBP, IL15RA, TYRP1, CD83, CD200R1L, DECR1, FCGR2B, ATF6, NXF1, TLR6, KCNMA1, TACR2, SCAMP5, SLC6A2, IKZF4, TIMELESS, HRH2, VIPR2, IL1RN, CYBB, HLA-DQB1, DDX6, TAX1BP1, TGFB1, ALOX15, ABO, MERTK, HLA-DMA, CHRM4, LAYN, TNFRSF1B, COX5A, CXCR4, BDNF, GABRA6, TMPO, PDE3A, TBXT, PGR, BMS1, DIDO1, ZNF652, GAN, ZAP70, IFT172, APOA2, ICE2, CFAP298, B4GALT3, RMDN3, ADRB2, TAP1, ANKRD46, ARHGAP15, CCL17, ALDH2, KRT74, CXCL2, EIF6, EZH2, SCGB2A1, GCLC, LGALS3, SLC35D1, POLD3, PIP5K1A, CCN2, MAP2K5, ACACA, SERPINB1, TREH, UGT8, TOB2, CRP, DYNLL1, ZNF776, DNAAF3, BACE1, RUNX1, SLC25A33, ICAM1, SPEF2, STARD6, CSTA, NEK6, FCGR2A, AR, SERPINA3, HDAC11, IL9, CD28, TCF7, LSM2, CFD, IL18RAP, CD69, PON1, PTGER3, GIMAP6, LALBA, SPRY4, CALCR, IL36R, GPANK1, SCG2, RBM17, EGR2, HRH4, DRC2, HGS, PRDM16, ANO1, KHSRP, NRBP1, PTGER4, CEP57, ECM1, CCL4, RPS26, LOC124903828, TIMP1, FLNC, ADAM8, PCYT1A, MICB, ADIPOR2, GPA33, FLG, SLC22A4, TOP1, FOXR1, MRGPRX2, STAT6, RBX1, PYGB, NGFR, HRNR, PRKCB, BNC2, CAMP, FASLG, ZFP64, S100A7, JAK1, MYOM2, VIPR1, HSPE1-MOB4, STK11, HLA-G, MPZ, CARD11, SMAD3, CCR7, DNAI2, CCL18, HLA-DQA2, ZNF217, SOCS3, UBE2Q1, FAM76B, NR1I2, BAD, MAPK10, SLC2A4, NFIA, CCL8, PAK2, MUC5AC, KLF11, ADRB1, BOC, ACE2, ADRA1A, CD6, SEMA3A, BCL2, D2HGDH, IL18R1, FASN, BACH2, SAPCD1, CD274, MMP7, ZNF507, ATP5MG, IKZF3, CLK3, CLCA4, AGXT, IL17A, PSIP1, DNMT1, PPP1R10, LITAF, SLC6A4, MSI1, NR3C2, STAT1, PLCG2, TTC12, CSF3, PRSS1, MEGF11, DYRK4, CCDC40, IL3, ABCG2, PTHLH, SDHC, DLEC1, FLI1, IL1B, BCL6, TIMD4, SYNGAP1, SLC25A46, PSMD3, SELE, GSTM1, CASP9, NCSTN, SIK2, CSDC2, RASSF1, SKOR1, CD4, CD1C, BTN3A2, ERBB3, HK2, FAM20C, B3GALT4, ZMYND8, HFE, ZPBP2, CELF2, MMP12, DLC1, RNASE3, SERPINF1, PDCD1, COG5, ADIPOR1, OVOL1, PTGS2, KLRC1, CGN, PIK3CD, DMXL1, ZDHHC12, AICDA, GVQW3, BATF3, USO1, SIK3, EAF2, DNAAF5, LYZ, H4C3, SEMA6A, ABL2, CSK, PLB1, SLC25A36, KLF12, PCYT1B, STUM, NFKBIA, CCNA2, CLCA1, WIPF2, WDR46, DNAH11, PTGS1, IL36G, HLA-B, ARHGEF5, TNFSF4, DNAAF4, TBPL1, TGFBR2, SIN3A, MT-CO2, SOX11, SVIP, DPM1, LCK, RGS14, GSTT1, MCIDAS, XK, PTEN, OTULIN, PSEN2, NCOA2, MIER1, TGFBR1, IGFBP3, BTN2A1, SOAT1, NRROS, LRRC56, GIMAP7, LOC124901069, H1-3, CCDC39, OPRD1, TCF19, SULT1A2, SNX27, IDO1, DDAH2, DCAF1, ASIC3, ADRA1D, PGM3, PHF19, IL6R, SELP, ABT1, CCL1, CEACAM3, HLA-DRB4, XPNPEP3, CA2, IL23R, CD244, HLA-DQB2, PRM2, IFNLR1, CCR2, FBXO45, USP25, TNFRSF18, TRPM8, CFAP126, CIC, MYDGF, CDSN, CASC3, IL33, CXCL9, IL1R1, CCR6, EGR1, MEIKIN, EGFL8, THEM4, PPP3CA, CSF2RB, LCN1, CD80, CCR4, RMP64, IL33R, BRD2, IGK, LRP1, CD200R1, GSTM2, RBM45, RFX5, TCHH, FBH1, UNC119, HYDIN, GLB1, CACFD1, LOC124903162, LMAN2, ABHD12, HOATZ, IL1RAPL2, PPARA, IFNA1, ANAPC1, ATXN2, ODAD3, PLA2G7, IFNB1, GJB6, SLC11A1, SERPINA1, GABRA1, PEDS1, MMEL1, TGM3, CSNK2B, IL17F, CDKN2A, AQP2, TMPPE, CEP19, TTC6, CD79A, RXRA, FOXP3, THEM5, PRKCD, CHI3L1, CFTR, TH, COL15A1, TRAF6, SIGIRR, FCER2, C3AR1, NIPSNAP3B, SYCP2L, ICAM2, PHLDB1, CCNO, DNAJB13, CTLA4, GIMAP1, MDC1, CDK4, IL12B, CP, EDIL3, SOCS4, LTF, RNASE7, SESN3, CD19, P2RX4, RAD51B, TXK, FGL2, CDC42EP5, TGFB2, CYP2R1, CD8A, ANKH, CBLN1, FBXO22, BUD13, CXCR2, PRXL2B, NCF4, SMTNL2, TRPA1, APOA1, RAPGEFL1, ASCL2, MME, NOX1, SLC2A4RG, NFE2L2, UPK2, SLAMF1, HSF1, BCL2L12, IFNA13, NEU1, GFRA3, SLC52A1, BDKRB2, MAPK14, CDX1, ITGB8, SIRT1, TSHZ2, KRT222, ELK1, GRIA2, MSH5, MUC22, ABCA1, MUC4, XKR6, RORC, FKBPL, PRG2, FN1, CCHCR1, RAF1, LINGO4, IL2RB, NFKB1, SOD1, TDRKH, KDR, CLEC4D, SELENON, RGL2, FLNB, TPMT, RPS25, SPHKAP, RGS1, COL3A1, TRMT10C, TLR4, CLDN7, DNAAF11, AAGAB, HCLS1, HLA-DRB1, MAOB, CD86, SPP1, TLR3, DEDD, UBXN7, ADAM10, AHSA1, TEF, RING1, MTTP, PTGDS, NELFE, COL2A1, AKR1C1, CD5, PIM1, PMEL, ITGAL, FAM177A1, GHITM, MTNR1A, IL21, ITGB2, TNF, LEP, ALG6, F2, ZBTB10, ADRA1B, ABAT, CD3D, FERD3L, CTBS, LBR, TRPV4, TF, DPY19L3, CHEK2, PRKCA, IL4R, ATF3, NR3C1, ACTB, SMAD4, HSD17B4, IFNG, CCL2, ACTR1A, NOS1, HDAC1, CCR5, EYA2, LOC124900165, ODAD1, PXYLP1, CCR8, SULT1A1, HTR2A, RNF144A, HSD3B2, ZCCHC2, TLR9, PARP1, IFNL2, LOC124902436, CXCL5, KCNK2, PRMT2IP, PYGM, CSF2, MC1R, FCGR1A, CASP3, MMP1, ODAD4, TUSC1, GSDMA, IQCH, RPGR, TPD52, PDE4A, IL23A, HSPB1, HMGCR, PRPF6, C4A, CCR3, AHI1, POU5F1, JAK2, CD247, KCNJ11, MDN1, RASA2, PPP1CB, BCL9L, EDNRA, SLC68A1, TNFRSF11A, PTPRK, TNP2, LOC124903827, GRP, OSM, KCNE3, DRC4, ATP10B, AKAP11, ESR1, OSTF1, NPY, CST3, IL10RA, TYRO3, SFRP5, BLK, FLG2, TRPV1, BLTP1, INSR, HMGN4, PROK2, CXCR3, LORICRIN, CST1, MANBA, HSP90AA1, LY6G5B, ITPKB, TTC33, BTN3A3, NDUFS2, CCDC91, PPARG, ZNF704, NTF3, DCTN4, KIF3A, CHIA, ALB, POSTN, MAPK3, SYK, CHRNA7, IL1RAPL1, ZMYND10, CALM1, XDH, IL4, TOMM40L, TLR8, NOTCH2, CLIC4, MMP2, RAG2, BTN3A1, ITPKA, SMAD2, PRMT1, STAT5B, TJP1, PIP, TNFRSF8, OBP2B, RTEL1, ACP3, KMT2A, SCN5A, CASP8, VDR, SPSB1, FOXO3, PFKFB3, NRIP1, OLR1, VPS11, JAZF1, JUN, AGER, DHRS7, ZNF322, ICOSLG, HNMT, SURF6, KIFC1, PAPPA, IL31, HMOX1, ORAI1, HLA-DRA, NCF1, CSN1S1, CHRDL2, IRF1, TNFRSF4, ZNF774, BAX, WDR36, OSGEP, IL6, IL37, TNFSF8, SUOX, PIK3CB, TIRAP, DNAH9, CD40LG, OPRM1, PITPNM2, DMBT1, CHRM3, PRR5L, RORA, ANKHD1-EIF4EBP3, ALG9, CCL14, TBXA2R, NTRK2, ADM, ITK, GSTM3, ID2, DEFA1, GSAP, RNF168, EPO, DNAAF6, TET1, TUFT1, SKI, HLA-DOA, BPIFA1, IVL, IL12RB1, ATG4B, SERPINE1, CLC, SPPL3, IL19, MFAP2, CRH
Column: 210_2024_3353_MOESM2_ESM.xlsx-VENN_Intersection-elements

Paper: PMC11825621
